Paper: PMC3157237
Gene lists read by software from the paper's tables and supplementary files (Rummagene). Names were converted to human gene symbols, whatever the organism studied; row order is not kept.

Column: v1.xml-Table_2-Name
Genes (16): CPT1B GPX7 NDUFA3 NDUFA6 NDUFB8 APP COX6A2 CAT SDHA XDH GSR COX8A CYB5R3 MAOA SOD2 COX4I2
